Paper: PMC9839671
Gene lists read by software from the paper's tables and supplementary files (Rummagene). Names were converted to human gene symbols, whatever the organism studied; row order is not kept.

Column: 41598_2022_26636_MOESM4_ESM.xlsx-Sheet1-Unnamed_6
Caption: expressed equally (Suppl. Table 3). All sequenced SLs in D01 (SL1, SL2, rSL2, rSL3, rSL**4**)  Supplementary Information 4
Genes (171): ABCA9, AHCTF1, ANGEL1, APOL2, AQP12A, ATP13A5, CACNA1C, CACNA1H, CCDC150, CCDC88B, CCNG2, CD177, CD209, CD300A, CDC27, CDH9, CEBPA, CES1, CLDN6, COL27A1, COX8C, CPD, CPNE6, CYB561D1, CYP21A2, CYSLTR1, DDAH1, DGKK, DISC1, DISP1, DNAH3, DRC12, DRD4, DUOXA1, EGFLAM, EP400, EPHA1, ERC1, ERO1B, FAM111A, FAM47E, FBLIM1, FBXO11, FGFR1, FOXP3, GPRC5B, GYPA, H2BC13, H2BW2, H3C2, HSPA1L, HTATIP2, IFITM2, JARID2, KCNJ1, KCNN2, KDF1, KDM6B, KIAA0586, KIAA1549L, KIF23, KIF26B, KLRC2, KMT5A, KRT83, KRT86, KRTAP10-4, KRTAP10-6, KRTAP12-1, KRTAP13-4, KRTAP4-3, KRTAP4-8, KRTAP5-4, LAG3, LCE1B, LCE1D, LIPE, LRATD2, LRBA, MAP3K15, MFHAS1, MME, MMP12, MNX1, MRGPRG, MT1G, MT1H, MTHFD1, MUC12, MUC16, MUC17, MUC4, MYO7A, NCOR2, NEDD1, NEURL4, NF1, NKTR, NOS3, NPIPB15, NPIPB5, OMD, OR10G7, OR10G8, OR1S1, OR1S2, OR2A14, OR2AG2, OR5M3, PABPC1, PABPC3, PCMTD1, PIK3CA, PLRG1, POM121C, PRAC2, PRAMEF1, PTBP3, RAET1G, RBM5, RNF213, RNPEPL1, RPSA, RTL8B, RTL8C, SERPINA3, SFMBT1, SFTPA1, SIGLEC11, SIRPB1, SLC2A10, SNTN, SPATA31D1, SPRY4, SSX5, STAP2, SUPT20HL2, TDG, TENM2, TEX13C, TNFRSF10C, TNFRSF14, TNIK, TNXB, TPSB2, TRIP12, TTN, TUBA4A, TXNDC5, UBAC1, UBP1, UGT2B10, ULBP1, USP17L8, USP24, VN1R5, YIF1B, ZDHHC23, ZFHX3, ZMAT3, ZNF175, ZNF430, ZNF552, ZNF587B, ZNF628, ZNF653, ZNF732, ZNF92, ZNG1B, ZSCAN5A, ZSCAN5B
